Gene lists read by software from the paper's tables and supplementary files (Rummagene). Names were converted to human gene symbols, whatever the organism studied; row order is not kept.

Genes (6): DCN FN1 CCN2 VCAN ELN VEGFA
Column: 41598_2025_90753_MOESM1_ESM.pdf-1-LOXL1

Genes (27): ACTA2 IL6 LOXL1 TIMP3 CD44 VCAN ILF3 CCN2 TIMP2 HAS3 ROCK1 MMP1 TIMP1 DCN HYAL1 COL3A1 YAP1 RHOA ELN COL1A1 HAS2 ROCK2 TIMP4 MMP2 FN1 IL12A COL4A1
Column: 41598_2025_90753_MOESM1_ESM.pdf-2-Unnamed_0

Genes (8): ROCK1 COL3A1 ROCK2 COL2A1 YAP1 COL1A1 COL4A1 CCN2
Column: 41598_2025_90753_MOESM1_ESM.pdf-3-Gene

Genes (6): CD44 HAS1 HAS3 HPRT1 GAPDH HAS2
Column: 41598_2025_90753_MOESM1_ESM.pdf-5-FN1_fibronectin_1

Paper: PMC11836278
